Paper: PMC9492672 (part 20 of 35)
Gene lists read by software from the paper's tables and supplementary files (Rummagene). Names were converted to human gene symbols, whatever the organism studied; row order is not kept.

Column: 41467_2022_33140_MOESM5_ESM.xlsx-322320_3_data_set_6842449_rh6lh-VAS_Knn_m4
Caption: segregation, we identified pathways that are differentially weighted in each microglia subtype using gene module**2**  Supplementary Data 2
Genes (873): AAK1, ABCA13, ABCB4, ABCC3, ABCC6, ABCG1, ABHD17C, ABLIM1, ABO, ABR, ACACB, ACAP1, ACER2, ACER3, ACKR1, ACLY, ACOX3, ACSL5, ACTN4, ACTR3, ACVR1, ADAM17, ADAMTSL2, ADARB2, ADCY3, ADCY4, ADGRF5, ADGRG6, ADGRL2, ADGRL4, ADIPOR2, ADSS2, AFAP1L1, AFAP1L2, AFF1, AFF3, AGAP1, AGFG1, AGO4, AGTPBP1, AJAP1, AKT3, ALPK1, ALPL, ALS2CL, AMFR, ANGPT2, ANKRD44, ANKS1A, ANO2, ANXA3, AOX1, AP3S1, APBB2, ARAP3, ARFGAP3, ARFGEF3, ARHGAP12, ARHGAP18, ARHGAP26, ARHGAP27, ARHGAP31, ARHGEF10, ARHGEF15, ARHGEF2, ARID3B, ARID5A, ARRB1, ARSL, ASAP1, ASIC2, ASXL1, ATG2B, ATL2, ATP10A, ATP11A, ATP11C, ATP6V0A1, ATP8B2, AVL9, B2M, BBS9, BCAM, BCL2L1, BEND7, BICD1, BIRC3, BMPR2, BMX, BNIP3L, BSG, BTNL9, C12orf56, C16orf89, C1orf115, C1orf54, CADPS2, CALCRL, CAMK1D, CAP1, CARD10, CASKIN2, CASP10, CASP4, CBFB, CCDC141, CCDC148, CCDC85A, CCM2L, CCNY, CCSER1, CD320, CD34, CD46, CD58, CD82, CDC42BPB, CDC42SE2, CDC7, CDH11, CDH2, CDH4, CDH5, CDK17, CDK3, CDK6, CDYL2, CEMIP2, CEP112, CEP85L, CGAS, CGNL1, CHD1L, CHD6, CHST11, CHSY3, CLCN3, CLDN2, CLDN5, CLEC16A, CLEC1A, CLEC2B, CLIC4, CLIC5, CLINT1, CLIP1, CMIP, CMTM8, CNKSR3, CNOT6L, CNTLN, CNTNAP2, COL24A1, COL4A1, CORO1C, CPAMD8, CPD, CPNE4, CPNE8, CRHBP, CRTAC1, CRTC1, CRY1, CRYBG1, CRYBG3, CSGALNACT1, CTDP1, CTIF, CTNNAL1, CTNNB1, CTNND2, CTTNBP2NL, CX3CL1, CYB5R3, CYFIP1, CYLD, CYRIB, CYTH1, CYYR1, DAB2IP, DACH1, DAG1, DAPK1, DAPK3, DCUN1D3, DEF6, DEGS2, DENND3, DENND4C, DENND5A, DENND5B, DERA, DESI1, DGKA, DGKE, DGKH, DHRSX, DIAPH1, DIPK2B, DISC1, DLGAP1, DLGAP4, DLL1, DNAAF9, DNM2, DNM3, DNPEP, DOC2B, DOCK1, DOCK4, DOCK9, DRAM2, DYSF, EBF3, EDAR, EEPD1, EFNA1, EFNA4, EFR3B, EGLN1, EHMT1, EIF4H, ELF1, ELF2, ELK3, ELMO1, ELOVL7, EML1, EMP2, EMSY, ENDOD1, ENG, EOGT, EPAS1, EPB41, EPHA4, EPHB4, EPN2, ERAP2, ERC1, ERG, ERO1A, ERO1B, ESAM, ESYT2, ETS1, ETS2, ETV6, EVC2, EXD3, EXOC2, EXOC3L1, EXOC6, EXOG, F2RL2, F8, FAM111A, FAM117A, FAM124B, FAM13C, FAM169A, FAM171A1, FAM222B, FANCC, FBXO25, FBXW11, FCN3, FES, FEZ2, FGD5, FGR, FHIP2A, FIG4, FILIP1, FLI1, FLOT1, FLOT2, FLT1, FLT4, FLVCR2, FMNL2, FMNL3, FMO2, FNBP1L, FNIP2, FOXK1, FOXK2, FOXN3, FOXO1, FRAS1, FREM2, FRMD4B, FSIP2, FSTL1, FZD4, FZD6, GARRE1, GATA2, GATAD2A, GCA, GCH1, GFOD1, GIMAP8, GIT2, GMNN, GNAI2, GNAL, GNAQ, GNB1, GOLM1, GOLPH3, GPC4, GPCPD1, GPD1L, GPHN, GPR155, GRAMD1A, GRAP, GRB10, GSAP, GSE1, GSK3B, HABP4, HBEGF, HDAC7, HDAC9, HEG1, HERC6, HHEX, HIF3A, HIP1, HIP1R, HIVEP1, HK1, HLCS, HMCN1, HMGCR, HSPA12B, HSPG2, ICA1, ICAM1, IER3, IFIT2, IFIT3, IFNGR2, IFT140, IGF1R, IGFBP7, IKBKB, IL1R1, IL20RA, IL20RB, IL6ST, ILK, INF2, INPP4A, INPP5D, INSR, INTS6L, IPPK, IQGAP2, IRAK3, ITGA6, ITGA9, ITGAV, ITPKB, ITPR1, ITPR2, ITPR3, ITSN1, ITSN2, JAG1, JAG2, JAKMIP3, JAM2, JARID2, JMJD1C, KANK1, KANK4, KCNJ2, KCTD10, KDM7A, KIF23, KIRREL3, KL, KLHL2, KLHL36, KLHL5, KLK13, KRAS, KSR1, L3MBTL3, LANCL3, LARGE1, LATS2, LDB2, LDLRAD3, LEF1, LEMD3, LEPR, LHCGR, LHFPL2, LHX6, LIFR, LIMCH1, LIMK2, LIMS2, LIPG, LMBR1, LMCD1, LMO2, LNX2, LONRF3, LRCH1, LRIG1, LRMDA, LRP8, LRRC1, LRRC32, LRRC8C, LRRC8D, LSR, LURAP1L, LY96, LYPD6B, MACF1, MAGI3, MALL, MAMLD1, MAOA, MAP3K1, MAP3K11, MAP3K6, MAP3K8, MAP4K2, MAP4K3, MAPK1, MAPK3, MAPKBP1, MARK3, MASP1, MBD5, MCC, MDFIC, MDGA2, MECOM, MEGF6, METTL9, MFHAS1, MFNG, MGAT5, MINDY1, MITF, MMRN1, MMRN2, MORC4, MPP3, MPZL1, MPZL2, MPZL3, MRPS18A, MRTFB, MSH2, MSN, MSRB3, MTHFR, MUC13, MVB12B, MX1, MXI1, MYCT1, MYH10, MYH9, MYO10, MYO1C, MYO1D, MYO1E, MYO3A, MYO5C, MYO9B, MYOF, NAAA, NAMPT, NAV1, NBEA, NCKAP1, NCOA1, NDEL1, NDRG4, NDST1, NECTIN2, NEDD4, NEDD4L, NET1, NF1, NFATC2, NFIB, NFKB1, NHERF2, NKD1, NLK, NLRC3, NLRC5, NOD1, NOL7, NOS1AP, NOS3, NOSTRIN, NOTCH1, NOTCH4, NOTUM, NOVA2, NPM3, NPTN, NR3C1, NR5A2, NR6A1, NRG3, NRM, NRP1, NTHL1, NUMB, NUP160, NXN, NYAP2, OCLN, OCRL, OGDH, OPHN1, OSBPL10, PACC1, PAK2, PALMD, PANK4, PAQR5, PARP12, PARP14, PARP4, PARVB, PCDH17, PCDH19, PCDH7, PCDHGA4, PCGF5, PCNX1, PDE10A, PDE2A, PDE6D, PDGFB, PECAM1, PELI1, PGM2L1, PGM5, PGS1, PICALM, PIEZO1, PIGF, PIK3C2A, PIK3C2B, PINX1, PITPNM2, PKD2, PKN3, PLA1A, PLA2G4A, PLAT, PLCB4, PLCD3, PLEKHG1, PLGRKT, PLPPR1, PLXNA2, PLXND1, PNPLA6, PODXL, POF1B, POMP, PON2, POPDC1, PPARD, PPFIBP1, PPM1F, PPM1L, PPP1R13B, PPP1R13L, PPP1R16B, PPP2R2A, PPP2R5A, PPP3CC, PPP4R4, PRELID2, PREX1, PREX2, PRICKLE2, PRKAR1B, PRKD1, PRKD2, PRKD3, PRKN, PROM1, PRRG1, PRRG3, PRTG, PTBP3, PTGES, PTPN12, PTPN14, PTPRB, PTPRE, PTPRG, PTPRM, PXDC1, PXN, QKI, RAB1A, RAB27A, RABL6, RAD18, RALB, RALGAPA1, RALGAPA2, RAMP3, RANBP9, RAP1A, RAPGEF1, RAPGEF2, RAPGEF3, RAPGEF4, RAPGEF5, RASA2, RASAL2, RASGRF2, RASGRP3, RASIP1, RASSF3, RBBP8, RBMS2, RCBTB1, RCSD1, REEP3, REL, RELB, RGS12, RILPL2, RIN2, RIN3, RIOK3, RNF125, RNF144B, RNF19A, RNF217, RNF220, RPH3AL, RPS6KA3, RSU1, RUNDC3B, RWDD2B, SAMD13, SAMD8, SAMHD1, SCARB1, SCARF1, SCN5A, SCN9A, SCRT2, SDCBP, SEC14L1, SELE, SELENON, SELP, SEMA3F, SEMA3G, SERINC3, SERINC5, SERPINB9, SESN3, SETDB2, SGCE, SGCG, SGMS1, SGMS2, SGPP2, SH3BP5, SH3D19, SH3TC1, SHANK3, SHISA5, SHROOM2, SHROOM4, SIPA1L2, SIRT5, SLC12A8, SLC16A14, SLC16A2, SLC19A3, SLC1A1, SLC2A1, SLC35F2, SLC39A10, SLC39A8, SLC46A3, SLC48A1, SLC52A3, SLC5A6, SLC6A6, SLC7A1, SLC7A5, SLC9A4, SLCO1A2, SLCO2A1, SLCO2B1, SLFN5, SLITRK6, SMAD1, SMAD3, SMAD9, SMARCA1, SMARCA2, SMURF1, SMURF2, SNRK, SNX10, SNX25, SORCS1, SOS1, SOX13, SOX17, SPATS2, SPNS2, SPOCK1, SPOP, SPRED2, SPTAN1, SPTBN1, SPTLC2, SRGAP1, SRGN, ST3GAL1, ST3GAL6, ST6GALNAC3, ST8SIA1, ST8SIA4, ST8SIA6, STARD9, STAT3, STK10, STK26, STK3, STOX2, STX12, STX3, SULT1B1, SYN3, SYNE1, SYT6, TACC1, TAFA4, TAMALIN, TBC1D10A, TBC1D14, TBC1D16, TBC1D22A, TBC1D30, TBC1D4, TBC1D9, TBCA, TBX3, TBXAS1, TCF4, TCN2, TDRP, TEAD1, TEAD4, TEK, TES, TEX9, TFEB, TFRC, TGFBR1, TGM2, TIAM1, TIE1, TIMP3, TLL1, TM4SF1, TM4SF18, TM6SF1, TMC6, TMEM123, TMEM181, TMEM184B, TMEM204, TMEM267, TMEM273, TMEM44, TMOD3, TMTC1, TMTC2, TNFRSF10B, TNFRSF19, TNFRSF1A, TNK2, TNRC6C, TOX2, TPD52L1, TPK1, TPST2, TRABD2B, TRAPPC12, TRIM22, TRIOBP, TRMT9B, TRPM6, TSC2, TSG101, TSHZ1, TSHZ2, TSHZ3, TSPAN14, TSPAN2, TSPAN5, TSPAN9, TTC13, TTC23, TTC7B, TUT7, TYK2, UCK2, UPF3B, UPP1, USHBP1, USP54, USP6NL, UVRAG, VASH1, VAV3, VCAM1, VCL, VEGFC, VOPP1, VPS45, VSIG2, VWF, WDFY1, WDR72, WNT9B, WSCD1, WWC2, WWC3, WWTR1, XAF1, XPR1, XRN2, YES1, YPEL2, YTHDC2, ZBTB16, ZBTB46, ZC3HAV1, ZDHHC8, ZFPM2, ZHX3, ZIC3, ZNF189, ZNF366, ZNF410, ZNF521, ZNF532, ZNF800, ZNRF1, ZNRF2, ZNRF3, ZZEF1

Column: 41467_2022_33140_MOESM5_ESM.xlsx-322320_3_data_set_6842449_rh6lh-VAS_Knn_m5
Caption: segregation, we identified pathways that are differentially weighted in each microglia subtype using gene module**2**  Supplementary Data 2
Genes (714): AARS1, ABHD17A, ACSL3, ACSL4, ACTR10, ACTR2, ADAM23, ADAM9, ADIPOR1, ADNP, AFG3L2, AFTPH, AGAP2, AGAP3, AGL, AKAP11, ANK1, ANKRD46, AP2A1, AP2B1, AP2M1, AP3M2, APBB1, APLP2, APOLD1, APPL1, ARF5, ARHGAP35, ARHGAP5, ARHGDIA, ARHGEF3, ARHGEF7, ARHGEF9, ARID4A, ARL6IP1, ARL6IP5, ARL8B, ARPC2, ARPC3, ARPP19, ASB8, ASNSD1, ATAD1, ATF4, ATG101, ATL1, ATP13A2, ATP1A1, ATP1B1, ATP2A2, ATP2B1, ATP2B2, ATP5F1B, ATP5F1C, ATP5F1D, ATP5IF1, ATP5MC1, ATP6AP2, ATP6V1A, ATP6V1B2, ATP6V1C1, ATP6V1F, ATP6V1H, ATPAF1, AZIN1, B4GALT2, B4GALT6, BAG1, BAG5, BASP1, BCL11A, BEX3, BHLHE40, BLOC1S6, BLTP3B, BMAL1, BRI3, BRMS1L, BRSK1, BSCL2, BTBD3, BTBD8, BZW1, BZW2, C12orf57, C1D, C1QL3, C1orf52, C2CD2L, C2orf80, C8orf88, CA11, CABP1, CALCA, CALY, CAMK1, CAMK2A, CAMK2B, CAMK2N1, CAMKK1, CAMLG, CANX, CAP2, CAPNS1, CAPZA2, CBLN4, CBX2, CBX6, CCDC124, CCDC136, CCDC6, CCDC82, CCNI, CCSAP, CDC14B, CDC40, CDC42EP5, CDC50A, CDK16, CDKL5, CDKN1B, CDKN2D, CELF3, CELF4, CEP15, CHL1, CHMP4B, CHN1, CHRNA2, CIAO2B, CIPC, CIRBP, CIT, CITED2, CKAP4, CKB, CLASP2, CLCN4, CLGN, CLIP3, CLNS1A, CLSTN1, CLSTN3, CLTC, CNKSR2, CNNM1, CNRIP1, CNTN3, COBL, COL4A6, COMMD5, COPS8, COX5B, COX7A2, COX7A2L, COX7B, COX8A, CPE, CPLX2, CPNE7, CREBRF, CREG2, CRMP1, CRYM, CSPG5, CTSB, CUL4B, CYB561, CYFIP2, CYSTM1, DAGLA, DCK, DDX1, DDX24, DDX3X, DDX5, DIPK2A, DKK3, DLG3, DLX1, DNAJB14, DNAJB6, DNAJC6, DNAJC7, DNTTIP2, DPCD, DPF1, DPYSL2, DSEL, DSTN, DUSP8, DYNC1H1, EBP, EEF1A2, EEF1E1, EFCAB14, EFHD2, EFR3A, EGR1, EGR2, EGR3, EGR4, EIF1B, EIF3B, ELOC, ELOVL4, EML2, EMX1, ENC1, ENO2, ENSA, ENTPD4, ERGIC1, EXTL2, FABP3, FAIM2, FAM131A, FAM171B, FAM20C, FAM219A, FAM241B, FAM3C, FAM81A, FBXO3, FBXW7, FEM1B, FKBP1A, FKRP, FMR1, FNDC5, GABARAPL2, GABBR2, GABRA1, GABRA4, GABRD, GABRG2, GAD1, GADD45B, GAP43, GATA3, GDAP1, GDI1, GDI2, GGNBP2, GGT7, GLRB, GNAO1, GNAS, GNAZ, GOT1, GPBP1, GPI, GPM6A, GPR107, GPR158, GPRASP1, GRIA3, GRINA, GRK2, GRK3, GUK1, H2AZ1, HACD3, HAPLN4, HAPSTR1, HDAC2, HDGFL3, HDLBP, HECA, HIPK1, HIVEP2, HOOK3, HOXA7, HPRT1, HRH3, HSP90AA1, HSPA4L, HSPA5, HSPH1, HTR2A, HUNK, ID2, IFI27L2, IGSF8, IPO5, IPO7, IQSEC1, IQSEC2, IRGQ, ISCU, ITM2C, JOSD2, KAT14, KBTBD2, KBTBD3, KCNA2, KCNC1, KCNC2, KCNC3, KCNF1, KCNG2, KCNK1, KCNK12, KCNMB4, KCTD3, KDM5A, KIAA0408, KIDINS220, KIF21A, KIF5C, KIFAP3, KLC1, KLF9, KLHL12, KLHL42, KPNA5, KRT17, L1CAM, LAMTOR3, LANCL1, LGALS1, LGI3, LHX2, LIMK1, LINGO1, LMAN1, LMO3, LMO4, LMTK2, LNP1, LNPK, LRFN1, LRFN5, LRRC41, LRRC49, LRRC8B, LTN1, LUZP1, LYSMD2, LZTS3, MAGED1, MAL2, MAP1A, MAP1B, MAP2, MAP2K1, MAP2K4, MAP7D1, MAP7D2, MAP9, MARCKS, MARF1, MAST3, MATK, MBP, MED6, MEF2C, MFN2, MGST3, MKRN1, MKX, MOAP1, MOCS2, MPG, MRPL3, MRPL51, MT3, MTA3, MTCH1, MTMR14, MTMR6, MTMR9, MTPN, MYCBP2, MYL12B, MYO5A, MYT1L, MZT1, NAA38, NAP1L2, NAP1L3, NAPA, NCALD, NCAN, NCDN, NDFIP2, NDUFA12, NDUFA2, NDUFA3, NDUFA8, NDUFB11, NDUFB2, NDUFB3, NDUFB5, NDUFB7, NDUFS5, NDUFS8, NEFH, NEFL, NEFM, NELL2, NGEF, NGRN, NICOL1, NME1-NME2, NMT2, NOL4, NPEPPS, NPTX1, NPTXR, NPY, NR1D2, NRCAM, NRIP3, NRN1, NRXN2, NSF, NSG2, NTAQ1, NTMT1, NTNG1, NUAK1, NUCKS1, NUCLEOLIN, NUDC, NUDT21, NUP58, OAT, OCIAD1, OGFRL1, OLFM1, OPN3, OPTN, OTOS, OTUB1, OXR1, PACS1, PACSIN1, PAFAH1B2, PAK1, PATL1, PCDH8, PCLO, PCP4, PCSK1, PCSK1N, PDCD6IP, PDE12, PDE4DIP, PDP1, PDYN, PEG3, PFKP, PGM1, PHAX, PHF24, PHLPP2, PHYHIP, PIANP, PIBF1, PIGS, PIK3R1, PIP4K2B, PJA2, PKIA, PKIG, PLK2, PLPPR4, PLPPR5, PNPLA7, POLN, PPA1, PPP1R8, PPP1R9B, PPP2CB, PPP2R2C, PPP3CB, PPT1, PRDM2, PRDM8, PRDX6, PRKACB, PRKAR1A, PRKCB, PRKCG, PRKCZ, PRPF19, PRRT2, PRXL2A, PSEN2, PSIP1, PSMA1, PSMA4, PSMB1, PSMB5, PSMB6, PSMD13, PSMD14, PSMD3, PSMD7, PSMD8, PSMG1, PSTK, PTGIR, PTK2B, PTP4A2, PTPN11, PTPN3, PTPRN, PURA, PURG, PVALB, PXDNL, RAB12, RAB14, RAB15, RAB18, RAB5IF, RAB6A, RABAC1, RASGEF1A, RASGRF1, RASL11B, REEP2, RETREG2, RGMB, RGS4, RGS8, RIMBP2, RND1, RNF11, RNF145, RNF146, RNF185, RNMT, RPH3A, RPL27, RPL36AL, RPS13, RRM2B, RTF1, RTN1, RTN2, RTN3, RTN4, RUFY3, RUNDC3A, RUSC1, S100A1, SACS, SATB1, SATB2, SCAMP5, SCAND1, SCG2, SCG3, SCG5, SCN1A, SCN2A, SCN2B, SCRT1, SEMA7A, SERGEF, SERINC1, SETD6, SH3GL2, SHOX2, SLC12A5, SLC20A1, SLC25A22, SLC25A27, SLC25A3, SLC25A46, SLC30A6, SLC32A1, SLC36A1, SLC60A1, SLC6A17, SMAP2, SMARCA5, SMYD2, SNAP25, SNAP91, SNCA, SNCG, SNX3, SOD1, SORL1, SP9, SPAG7, SPARCL1, SRCIN1, SRP14, SRPRB, SSB, SSBP3, SSBP4, SSX2IP, STAMBPL1, STARD10, STARD3NL, STAU1, STEAP2, STIP1, STMN2, STRAP, STXBP1, SUCLA2, SUCLG1, SV2A, SYN1, SYN2, SYP, SYT1, SYT11, SYT13, SYT4, SYT5, TAF7, TAFA2, TAGLN3, TCEAL2, TCEAL5, TCF24, TCF7L2, TDRD7, TEF, TERF2IP, THY1, TIPRL, TM2D3, TMEM130, TMEM132A, TMEM151B, TMEM160, TMEM169, TMEM258, TMEM35A, TMEM59L, TMOD2, TOMM20, TPM3, TRAPPC4, TRERF1, TRHDE, TRIM2, TRUB1, TSC22D1, TSPAN13, TSPYL5, TSTD1, TTC3, TTC9B, TUBA4A, TUBA8, TUBB, TUBB2A, TUBB2B, TUBB4A, TUBB4B, TUSC3, TYRO3, UBALD1, UBB, UBE2J1, UBE2Q1, UBE2S, UBE2V1, UBLCP1, UBQLN2, UBQLN4, UGP2, ULK1, UNC80, UQCRB, UQCRQ, USP11, USP22, USP33, USP7, VAMP4, VBP1, VDAC1, VDAC3, VIP, VSNL1, VSTM2L, VWC2, WDR47, WDR82, WSB2, YKT6, YPEL5, YWHAB, YWHAG, YWHAH, YWHAQ, ZBTB38, ZBTB47, ZBTB7A, ZC3H11A, ZC3H14, ZDBF2, ZFAND5, ZFPM1, ZIC1, ZMIZ2, ZMYND11, ZNF365, ZNF420, ZNF483, ZNF484, ZNF549, ZNF658

Column: 41467_2022_33140_MOESM5_ESM.xlsx-322320_3_data_set_6842449_rh6lh-VAS_Knn_m6
Caption: segregation, we identified pathways that are differentially weighted in each microglia subtype using gene module**2**  Supplementary Data 2
Genes (740): AASDH, ABCA12, ABHD12, ABI3, ABITRAM, ABL2, ABTB2, ACAA2, ACACA, ACAD10, ACAD8, ACADM, ACAT1, ACBD4, ACBD5, ACBD6, ACE, ACO1, ACP6, ACVR2A, ADAM15, ADPRS, AEBP2, AGBL5, AGFG2, AGPAT5, AKAP8L, AKNA, ALLC, ALOX12, AMPD2, ANAPC13, ANKRA2, ANTKMT, AP1G1, AP4S1, AP5Z1, APPBP2, AR, ARAP1, ARHGAP1, ARHGAP44, ARMC10, ARMC12, ARSK, ASAH1, ASIP, ASPSCR1, ASXL3, ATAD5, ATCAY, ATG4D, ATP6V1B1, ATR, AUP1, B4GALT5, BBOF1, BBS4, BCAR1, BCAT1, BCL10, BCL2L13, BCL7A, BCLAF3, BICRA, BMAL2, BMS1, BNIP2, BOD1L1, BORA, BRAP, BRCA1, BRD4, BTG3, C11orf97, C14orf132, C1RL, C2CD4B, C3orf62, C5orf15, C5orf22, CA6, CACNG2, CAGE1, CALR, CAND1, CARD6, CARD9, CARNMT1, CASP7, CASQ1, CBL, CBX4, CCDC12, CCDC14, CCDC174, CCDC178, CCDC47, CCM2, CCNH, CCPG1, CD101, CD109, CD74, CDC34, CDK5, CDKL2, CDKN2A, CDKN2C, CEACAM19, CEBPE, CECR2, CENPI, CENPU, CEP164, CEP57, CEP95, CERS4, CFAP119, CFAP141, CFAP20, CGRRF1, CHD7, CHIC1, CHUK, CHURC1, CIMAP2, CLDN1, CLIP2, CLPTM1, CNTNAP1, COA3, COG3, COG4, COL19A1, COL22A1, COL26A1, COL6A5, COL6A6, COPS4, COQ10A, COQ5, COX15, CPB2, CPLX4, CPNE2, CPSF2, CPSF7, CPVL, CRAMP1, CRCP, CRISP3, CROCC, CSNK1G1, CSRNP2, CTCFL, CTNNBIP1, CTNNBL1, CTNS, CTSZ, CTTN, CUL4A, CXorf58, CYB5D1, CYGB, CYP20A1, DACT3, DCAKD, DCLRE1C, DCP1B, DCUN1D2, DCUN1D4, DDX18, DDX31, DDX46, DDX6, DECR1, DHRS7, DHTKD1, DHX30, DHX32, DHX36, DIDO1, DLL3, DMC1, DMPK, DNAJC2, DNAJC21, DNM1L, DNMT3A, DPH1, DPH6, DPM1, DRC2, DROSHA, DSCAML1, DTD2, DTX4, DTYMK, DUOXA1, DUSP11, DUSP5, ECHDC1, EDC3, EEIG1, EEIG2, EIF2S2, EIF3H, EIF4ENIF1, ELAPOR1, ELMOD1, ELP3, ELP6, EPB41L1, EPDR1, EPG5, EPS15L1, ERICH2, ERLIN1, ETF1, ETFA, EVL, F11R, F12, FADS1, FAH, FAM114A2, FAM117B, FAM135B, FAM167B, FAM168A, FAM168B, FAM229B, FARP2, FBXO2, FBXW9, FGD3, FKBP10, FOLR2, FUBP3, FXR2, FZD9, G6PD, GABRB3, GAN, GAPDHS, GAS2, GATA1, GATB, GATD1, GBX1, GCSAM, GFM1, GFM2, GGA2, GLO1, GLRA2, GLS2, GLYR1, GMFG, GNE, GNMT, GNPTG, GOLM2, GPAA1, GPR137B, GRB2, GRIP1, GRK4, GSG1L, GSTK1, GTF2H3, H2AC25, H2AZ2, HACL2, HAL, HAT1, HAUS5, HBQ1, HCFC2, HCRTR1, HDX, HELB, HEPH, HFM1, HHIPL1, HLA-DRB5, HMGB2, HMGN3, HMGN5, HNRNPR, HOMER2, HOMER3, HOXB8, HRH4, HS3ST3B1, HSD17B4, HSDL1, HSDL2, HSF4, HSPB8, HTR7, HYCC2, IARS2, ICAM2, IER5L, IFT27, IFT38, IFT43, IGSF1, IGSF21, IHH, IKBIP, IKZF3, IMMP1L, INO80C, INPP5E, INSYN1, INTS10, INTS4, INTS8, IP6K2, IPO11, IQCB1, IQCM, ITGB8, IWS1, JCHAIN, JHY, JMY, KASH5, KCNAB3, KCNG1, KCNJ6, KCNK13, KCNN3, KCP, KCTD13, KCTD7, KDELR2, KDM1A, KDM2B, KEAP1, KIAA0319, KIF17, KIF1C, KIF3A, KIF5B, KLF15, KLHDC1, KLHDC4, KLHDC8A, KLHL15, KLK6, KMT5B, KNDC1, KPNB1, KYAT3, KYNU, L2HGDH, L3MBTL1, LECT2, LEMD1, LENG8, LEPROTL1, LETM2, LINS1, LONP2, LRCH4, LRRC4B, LSG1, LTB, LUC7L, LUZP2, LYN, M6PR, MACIR, MACROD1, MAJIN, MANEA, MAP6, MAPK12, MATN4, MCOLN1, MDGA1, MECP2, MEI1, MEIS3, METAP2, METTL14, METTL4, MGME1, MIGA1, MINPP1, MITD1, MLLT6, MMAB, MMD2, MORN2, MPHOSPH9, MRAP, MRPL10, MRPS23, MSI1, MTCH2, MTCL1, MTFR1, MTHFD2L, MTMR4, MTX1, MVD, MYH7B, N4BP2L1, NAA50, NAT10, NCK1, NCKIPSD, NDUFS4, NF2, NFATC1, NFU1, NIBAN3, NIPAL3, NKAPD1, NOCT, NOM1, NOP58, NPL, NPSR1, NRG2, NRIP2, NSMCE4A, NUBPL, NUCB2, NUDCD3, NUGGC, NUP107, NUP153, NUP205, NUP214, NUP88, NUPR2, OAS3, ODR4, OGA, OGFOD3, OLIG1, OPRL1, OSBPL11, OSBPL9, OSTM1, OTUD5, P2RX4, P3H3, P3H4, PAAF1, PAIP2B, PALS1, PAM16, PANK2, PAX6, PCSK7, PDHX, PDK1, PDK3, PDS5B, PDZD4, PFKFB4, PGM2, PHEX, PHF10, PHTF2, PIERCE1, PIGL, PIGN, PIGT, PIM1, PITPNM1, PIWIL4, PKD2L2, PLAA, PLAAT3, PLD2, PLEKHG2, PLET1, PLSCR1, PMF1, PMM2, POLDIP3, POLR1C, POLR3A, PPA2, PPEF1, PPIB, PPP1R16A, PPP1R3F, PPP6R2, PRCP, PRELID3A, PRIM2, PRKAA1, PRKAA2, PRKRIP1, PROCA1, PRPF6, PRRG4, PSMA5, PSMD11, PTGER3, PTGFRN, PTTG1IP, PXYLP1, PYROXD1, RAB11FIP2, RAB29, RAB40C, RACGAP1, RAF1, RAP1GAP2, RARG, RBBP5, RBM10, RCAN1, RECQL5, RELN, REV1, RFWD3, RHBDD1, RHBDD3, RHBDL3, RHOD, RHOT1, RIBC1, RIOX1, RNF111, RNF112, RNF130, RNF213, RPAP1, RPP30, RPRD2, RRAGB, RWDD1, S100PBP, SALL1, SALL2, SARAF, SCUBE2, SDSL, SEC23A, SEC23B, SEC23IP, SEL1L, SEMA4B, SEMA4C, SEMA6B, SEPSECS, SF3A3, SFI1, SFRP5, SFT2D2, SFXN1, SH2D1A, SH3GLB2, SHISA7, SIRAL2, SIRT2, SIX4, SLC13A1, SLC15A2, SLC25A18, SLC25A20, SLC25A45, SLC27A1, SLC36A4, SLC5A11, SLC7A10, SLF1, SMARCA4, SMC1A, SMG9, SMO, SMYD4, SNRNP48, SNRPD3, SNX27, SNX30, SP1, SP2, SPATA32, SPEF1, SPIN1, SREBF2, SRFBP1, SRSF11, SRSF12, SS18L1, ST20-MTHFS, ST8SIA5, STAMBP, STARD7, STARD8, STC1, STK17A, STN1, STOML2, STOML3, STPG4, STRADB, STX5, STYXL1, SUPT6H, SUPV3L1, SURF4, SUSD2, SUV39H2, SYNGR1, SYT17, TAF12, TAF4, TAOK3, TAPBPL, TATDN1, TBC1D22B, TBCCD1, TDRD10, TEAD3, TECR, TENT4B, TEP1, TET3, TEX14, TEX264, TGDS, TGS1, THOC5, TINAG, TLE2, TMEM14A, TMEM154, TMEM192, TMEM202, TMEM205, TMEM234, TMEM245, TMEM263, TMEM266, TMEM268, TMEM38A, TMLHE, TMPRSS9, TOP3A, TOPBP1, TRAF6, TRAPPC11, TRAPPC6B, TRIM41, TRIM55, TRIP10, TSEN54, TSPAN8, TSTD3P, TTC12, TTC33, TTC39C, TTC9, TTLL11, TUB, TUBGCP5, TULP3, TXLNA, TXNDC11, TYROBP, UBA7, UBAC2, UBAP1, UBE2D1, UBE2D2, UBE2D4, UBE2V2, UBE4A, UBTD1, UBTD2, UCP2, UFD1, UNC50, UPF2, USF3, UTP20, UTP25, VANGL1, VMA22, VPS26A, VPS26C, VWA1, VWDE, WBP1, WBP4, WDR17, WDR45, WDR48, WDR64, WDR75, WT1, WTAP, XIAP, XPNPEP3, XRCC6, XYLB, XYLT2, YIPF1, YLPM1, ZBED5, ZBTB1, ZBTB17, ZBTB35, ZBTB7B, ZC3H12C, ZC3H13, ZCWPW2, ZDHHC2, ZDHHC5, ZFAND6, ZFP90, ZFR, ZGLP1, ZMAT3, ZNF106, ZNF232, ZNF346, ZNF382, ZNF426, ZNF43, ZNF438, ZNF467, ZNF565, ZNF586, ZNF592, ZNF662, ZNF805

Column: 41467_2022_33140_MOESM5_ESM.xlsx-322320_3_data_set_6842449_rh6lh-VAS_Knn_m7
Caption: segregation, we identified pathways that are differentially weighted in each microglia subtype using gene module**2**  Supplementary Data 2
Genes (715): ABAT, ABCA1, ABCA5, ABCA6, ABCA8, ABHD12B, ABI3BP, ABLIM3, ACOT11, ACOX1, ACSM5, ACSS1, ACSS3, ADA, ADAM12, ADAMTS10, ADAMTS12, ADAMTS15, ADAMTS17, ADAMTS5, ADCY5, ADD3, ADGRA2, ADGRG3, ADORA2B, AEBP1, AGXT2, AIFM3, AK4, AKAP7, ALCAM, ALDH1A1, ALDH1A2, ALDH1A3, ALDH1L1, ALX1, ALX3, AMOTL1, AMOTL2, AMPD3, AMPH, ANGPT1, ANK3, ANKS6, ANTXR2, ANXA5, AOAH, APBB1IP, APCDD1, APOD, APOE, APPL2, ARFGEF2, ARG2, ARGLU1, ARHGAP15, ARHGAP24, ARHGAP28, ARHGAP29, ARHGAP32, ARHGAP42, ATG4A, ATG7, ATP1A4, ATP8B4, ATRNL1, BAG2, BCL2L11, BEGAIN, BICC1, BLNK, BLTP1, BMF, BMP1, BMP2K, BMP5, BMP6, C12orf75, C19orf12, C1QTNF7, C7, CAB39L, CABLES1, CACNA1D, CAMK2G, CAPZB, CARD11, CASP6, CAST, CASTOR2, CBLB, CCDC125, CCDC149, CCDC158, CCDC186, CCDC68, CCDC91, CCL24, CCN4, CCNA2, CCNG2, CCNL2, CCR9, CD28, CD302, CD47, CD83, CDC14A, CDH8, CDK12, CDR2, CEBPB, CELF2, CEP295, CEP63, CERK, CERS6, CHD9, CHRDL2, CHRM2, CHST15, CIMIP1, CKMT2, CLCN5, CLCN6, CLCNKB, CLK1, CLMP, CLOCK, CMBL, CMC2, COA8, COL11A1, COL12A1, COL13A1, COL15A1, COL1A2, COL27A1, COL3A1, COL4A5, COL6A3, COL9A3, COLEC12, CORIN, COTL1, CPEB2, CPED1, CPQ, CRABP1, CRACR2B, CREB3L1, CRLS1, CTDSPL, CXADR, CYP1B1, CYP26B1, CYP39A1, CYP3A4, CYP7B1, CYRIA, CYS1, CYSLTR1, DAAM1, DAB2, DCDC2, DCN, DDI2, DEPTOR, DHRS3, DHX33, DIP2B, DISP1, DMXL2, DNMBP, DPF2, DPP4, DPP9, DPY19L1, DSC2, DSG2, DSG4, DTWD2, DTX1, EFNB1, EGFLAM, EGLN2, EML5, ENOSF1, ENPP3, EPB41L5, EPHA3, EPHA7, EPHX1, ERBB2, ERCC6L2, ERN1, ERRFI1, ETV1, EWSR1, F3, FAF2, FAM114A1, FAM174B, FAM180A, FAM193B, FAM20A, FAM43A, FBLN2, FBLN7, FBXL13, FBXO7, FDX1, FGD6, FGFR2, FHIP1A, FHIT, FHL2, FHOD1, FIGN, FKBP5, FMO3, FN1, FNBP1, FNDC3B, FNIP1, FREM1, FRMD6, FRRS1L, FRZB, FSTL4, FUT8, FYB1, FYN, GAB1, GALM, GALNT7, GATA6, GBE1, GFPT2, GFRA1, GGA1, GGT5, GJB2, GLB1, GLDC, GLMN, GOLIM4, GPR143, GPR180, GRAMD2B, GRB14, GREB1, GREB1L, GSDME, GSR, GULP1, GYPC, GYS1, HAAO, HAO2, HDAC4, HEATR6, HERC1, HERPUD1, HGSNAT, HIBCH, HLF, HMCN2, HNMT, HNRNPA3, HPGDS, HS3ST5, HSPA12A, IBA57, IBTK, IFIT5, IGF2, IGF2BP2, IGFBP2, IGSF9, IKBKG, IL10RB, IL1A, IL1B, IL31RA, IL6R, INPP5B, INSC, INSRR, IPCEF1, IRAG1, IRX6, ISM1, ITGA11, ITGA8, ITGAM, ITIH5, JAK1, JAK2, JAML, KANSL1L, KAT2B, KAT7, KCNIP1, KCNJ13, KCNK2, KCNK4, KCNQ1, KCNQ3, KCNQ4, KCNT1, KCNT2, KCTD18, KDR, KIAA0586, KIAA1614, KIF16B, KIF26A, KIF26B, KIFC3, KIRREL1, KLHL13, KRT10, L3MBTL4, LACTB, LAMA1, LAMA2, LAMA4, LAMB1, LAMC1, LAMC2, LAMC3, LARP1B, LCTL, LEPROT, LGR4, LHFPL6, LIN7A, LIPH, LNPEP, LOXL1, LOXL2, LPAR1, LPIN1, LRCH2, LRIG3, LRIT3, LRP1, LRP1B, LRP2, LRP4, LRRC17, LSAMP, LTBP1, LYPD6, LYVE1, LZTFL1, LZTR1, MACROH2A2, MAF, MAGI2, MAMDC2, MAN1C1, MAN2A1, MAP2K6, MAP3K9, MAPK10, MAPK13, MAPK4, MB21D2, MBNL2, MBOAT2, MCOLN2, MDN1, MEGF10, METTL21A, METTL24, MFAP2, MICAL1, MICU1, MLXIPL, MOB3B, MRC1, MREG, MRO, MROH2B, MRPS6, MRS2, MS4A4A, MS4A7, MSI2, MSR1, MSRA, MSX2, MTMR8, MUSK, MXRA8, MYO18A, MYOM2, NAA20, NAP1L1, NAPB, NAV2, NBL1, NCAM1, NCKAP5, NDNF, NEBL, NECAB1, NECTIN3, NEGR1, NEK6, NFE2L1, NFIA, NFYC, NID2, NIN, NINL, NIPAL2, NISCH, NNAT, NOTCH2, NOVA1, NOX1, NR1H3, NR2C1, NR2C2, NR2F1, NREP, NRP2, NRSN1, NTRK3, OLFML2B, OSBPL6, OSR1, PAFAH2, PAM, PAPPA, PARD3, PARD6G, PARP11, PATJ, PAWR, PCCA, PCDH18, PDCD1LG2, PDCL2, PDE1A, PDGFRA, PDIA5, PDZD8, PEBP4, PECR, PELI2, PER3, PHACTR2, PHC2, PHC3, PIAS1, PID1, PIK3CB, PIP4P2, PIP5K1A, PIR, PLBD2, PLCB1, PLCL2, PLEKHG3, PLEKHH2, PLEKHO2, PMEPA1, PNMT, PNPLA3, POU2F1, PPARA, PPARGC1A, PPARGC1B, PPP1R37, PPP1R9A, PPP2R3A, PRDM5, PRICKLE1, PRKAG2, PRLR, PRMT3, PROX1, PRRX1, PSD3, PSMD12, PSMG4, PSTPIP2, PTGFR, PTGR1, PTK7, PTN, PTPN6, PTPRC, PYGL, PYROXD2, RAB30, RAB40AL, RAB43, RAB7B, RAB8B, RAD51D, RAI14, RANBP3L, RARB, RAVER2, RBM44, RBMS3, RBSN, RDH10, REPIN1, REPS2, RET, REV3L, RFTN2, RGL1, RHOBTB2, RHOBTB3, RHOU, RIOX2, RIPOR3, RIT2, RND3, RNF24, ROBO1, RORA, RORB, RSAD2, RSPO2, RTCA, RUNX2, RUSC2, SAMD5, SARM1, SASH1, SCMH1, SCN7A, SDK1, SEC31A, SEMA3E, SEMA4D, SEMA5A, SENP2, SERPINA5, SERPIND1, SETD7, SGCZ, SGK1, SH3RF3, SHISA8, SHISAL1, SHOC1, SIAH1, SIDT1, SIPA1L3, SIRPA, SKAP2, SLC13A3, SLC13A4, SLC16A12, SLC16A6, SLC1A3, SLC20A2, SLC22A2, SLC22A23, SLC22A3, SLC22A6, SLC22A8, SLC24A3, SLC25A12, SLC25A13, SLC25A21, SLC2A10, SLC2A12, SLC2A2, SLC30A5, SLC35B3, SLC35D4, SLC39A11, SLC41A1, SLC49A4, SLC5A5, SLC6A1, SLC6A12, SLC6A13, SLC6A20, SLC6A4, SLC7A11, SLC7A8, SMOC2, SMTNL2, SNAI2, SNAPC3, SNTA1, SNX29, SOHLH1, SPACA6, SPATA25, SPATS2L, SPC24, SPDYC, SPHKAP, SPRED1, SPRY4, SQSTM1, SRL, SRPX, SRPX2, ST3GAL5, ST6GAL1, STAC2, STARD13, STARD3, STEAP4, STK24, STK32B, STK38, STK40, STXBP3, SUFU, SUGCT, SULT1C2, SUSD6, SUZ12, SVEP1, SVIL, SWT1, SYTL4, TAB2, TAF1B, TAF7L, TAX1BP3, TBX18, TCAF1, TCERG1L, TDRD9, TENM4, TENT5A, TFAP2B, TFPI, TGFBR3, THBS1, THBS2, TIPARP, TJAP1, TLE1, TMEM114, TMEM150C, TMEM164, TMEM39A, TMEM64, TMOD1, TMTC4, TNPO1, TNRC6A, TNS2, TNS3, TPCN1, TPST1, TRDMT1, TRIM6, TRPC5, TRPM3, TSPAN18, TTC31, TTR, TXLNB, TXNDC5, UACA, UBE2E2, UBE2Q2, UNC5A, URB1, USP25, USP36, UST, VAPA, VEGFD, VEZT, VGLL4, VIT, VPS13D, VSIG4, VSTM4, WASF3, WIPF1, WNK4, WNT4, WNT5A, WNT6, WRNIP1, WSB1, WWOX, XPNPEP1, XPNPEP2, ZC3H7B, ZCCHC24, ZDHHC14, ZEB1, ZFHX4, ZIC5, ZMYND8, ZNF2, ZNF451, ZNF502, ZNF536, ZNF596, ZNF704, ZNF75A, ZRANB2, ZSWIM6, ZSWIM7

Column: 41467_2022_33140_MOESM5_ESM.xlsx-322320_3_data_set_6842449_rh6lh-VAS_Knn_m8
Caption: segregation, we identified pathways that are differentially weighted in each microglia subtype using gene module**2**  Supplementary Data 2
Genes (636): AACS, ABCC4, ABCC5, ABHD3, ABI1, ABL1, ABLIM2, ABTB3, ACAD9, ACSS2, ADAM19, ADAMTS2, ADAMTS3, ADAMTSL1, ADAMTSL3, ADCY6, ADD1, ADGRA3, ADRA1B, ADRB2, AFAP1, AGMO, AHCYL2, AKAP13, ALDH3A2, ALDH4A1, ALKAL2, ANGPTL5, ANK2, ANKH, ANKRD33B, ANTXR1, ANXA4, AP1B1, APP, ARB2A, ARHGAP20, ARHGAP21, ARHGAP23, ARHGEF28, ARK2C, ARSG, ASAP3, ASS1, ASTN2, ATG10, ATOH8, ATP9A, ATXN2, AUTS2, BAALC, BACH2, BCAS1, BCO2, BHMT, BMP4, BMPR1A, BNC2, BOC, BTNL2, BTRC, C13orf42, C2, C2CD2, CA7, CACNA2D3, CACNB3, CADM1, CALCB, CAMTA1, CAPN10, CARMIL1, CASZ1, CATSPER3, CBLN2, CCDC134, CCDC198, CCDC3, CCDC85C, CCT2, CD4, CD99, CDH1, CDON, CEBPZ, CEMIP, CENPE, CFDP1, CHMP4C, CHP1, CHST9, CHSY1, CIITA, CLIP4, CLK4, CLSTN2, CLTCL1, CMTM7, CMYA5, CNOT6, COL23A1, COL5A1, COL5A2, CPXM2, CREB3L2, CRH, CRISPLD1, CSMD3, CSNK1G3, CTSC, CUL1, CXorf66, CYBRD1, CYP19A1, CYP2C8, DACH2, DAZAP1, DBN1, DCAF6, DCPH1, DDAH1, DDX21, DIAPH3, DIXDC1, DMGDH, DNASE1L3, DOCK3, DOCK5, DOK7, DPT, DSP, DSTYK, DUOX1, EBF4, EDA, EED, EFNA5, EGFR, EHBP1, EIF2AK3, EIF4EBP1, EIF4G3, ELP1, EMB, EML6, ENOX2, ENPP1, ENPP6, EPB41L2, EPB41L4A, EPHA5, EPHB2, ERBB4, ESM1, ESR2, EVC, EVPL, EXOSC5, EXT1, EYA1, EYA2, EZR, FAM124A, FAP, FARS2, FAT4, FBN2, FBXL18, FBXL7, FBXO10, FBXW4, FER, FGF13, FGGY, FGL2, FLNB, FMO1, FNDC3A, FOXC1, FOXC2, FOXO3, FOXP2, FOXP4, FRMD4A, FSD1L, FST, FXYD5, FZD2, GAB2, GABBR1, GADL1, GALNT12, GAREM1, GAS7, GASK1A, GCLC, GCLM, GDPD5, GEMIN5, GJB6, GK5, GLG1, GLI2, GLP2R, GMDS, GMPR, GNA11, GPAT3, GPATCH8, GPC3, GPC6, GPR156, GPR161, GPSM2, GRB7, GTF2IRD1, GXYLT1, GXYLT2, H2AC6, HACD4, HECW1, HFE, HHIP, HIBADH, HIF1A, HIPK2, HMGCLL1, HMGCS2, HNF4G, HOMER1, HOXD3, HPGD, HPS5, HS3ST4, HS6ST2, HS6ST3, IDO2, IGDCC4, IGF1, IGF2R, IGFBP5, IGFN1, IGSF3, IHO1, IKBKE, IKZF2, IL17RA, IL17RD, IL18, IL1RAPL2, ILDR2, INTS6, IRAK2, ITGA2, ITGB4, ITGBL1, ITPK1, JAKMIP2, JAM3, JCAD, JPH1, JUP, KANK2, KCNH5, KCNK5, KCNK6, KCNMA1, KIAA1217, KIAA1549, KIAA1755, KIF3C, KLF12, KLF5, KLF8, KLHL14, KLHL24, KLRG2, KMT2E, KRT2, L1TD1, LAMB3, LDAH, LHFPL3, LIN52, LPAR3, LRRK1, LRRK2, LRRTM3, LTBP2, LYST, MALRD1, MALT1, MAML3, MAMSTR, MAN1A1, MAP7D3, MAST2, MATCAP2, MBOAT1, MCCC2, MCTP2, MDFI, MECR, MEF2A, MEOX1, MEOX2, METTL25, MIDEAS, MKNK1, MLPH, MMP16, MN1, MNAT1, MPPED1, MR1, MRAP2, MRAS, MRC2, MROH1, MROH6, MRTFA, MST1R, MTHFD1L, MTMR11, MTMR2, MTMR7, MTNR1A, MTSS1, MYH6, MYLK4, MYO6, MYO9A, MYRFL, N4BP1, N4BP2, N4BP2L2, NAALADL2, NALCN, NAP1L4, NCAM2, NCK2, NCMAP, NCOA3, NCOA6, NCOA7, NCOR2, NDRG1, NELL1, NHLRC2, NHS, NHSL2, NKX1-2, NMUR2, NPR3, NR2E3, NR3C2, NSUN7, NT5C2, NT5DC3, NT5E, NTNG2, NUP37, OGN, OLFML2A, OSBPL5, OSTF1, OTULINL, OXCT1, P3H2, PALD1, PALM, PANX1, PAPSS2, PARP8, PARVA, PBX3, PCDH15, PCDHAC2, PDE3B, PDE6A, PDGFD, PDGFRL, PDSS2, PDZRN3, PEPD, PER2, PEX14, PGD, PGF, PHKA1, PHLDB2, PIEZO2, PIK3AP1, PIP5K1B, PITPNM3, PKD1, PKDCC, PKNOX2, PKP2, PKP4, PLA2G7, PLAAT2, PLAAT4, PLD1, PLEKHA2, PLEKHA4, PLEKHA6, PLEKHG5, PLS1, PLXDC2, PLXNA4, PML, POSTN, PPM1H, PPP1R21, PPP1R3B, PPP2R1B, PPP2R2D, PPP3CA, PRAG1, PRDM6, PRG4, PRKCA, PRKCD, PRKCE, PRKCI, PROKR2, PROS1, PROSER2, PRPSAP1, PRR3, PRRX2, PRSS53, PTGDR, PTGS1, PTPDC1, PTPN13, PTPN2, PTPN9, PTPRQ, PTPRU, PUS7, PYGB, RAB10, RAB11FIP1, RAB27B, RAB38, RAB3IP, RABGAP1L, RADIL, RANBP17, RASSF2, RASSF8, RBFOX1, RBM47, RCL1, RGS7BP, RHOBTB1, RIC1, RIMS2, RIOK1, ROR1, RPS6KA6, RSPO3, RTKN2, RTN4RL1, RXRA, RYR1, SAMD11, SAMD12, SAMD4A, SAT1, SCAI, SCARA3, SCRN1, SCUBE1, SDR16C5, SEC24D, SEC61A1, SEMA3A, SEMA3C, SEMA3D, SERHL2, SESTD1, SFMBT2, SFRP2, SGK3, SH3BP2, SH3PXD2B, SH3TC2, SH3YL1, SHROOM3, SIM1, SIPA1L1, SLC16A10, SLC16A5, SLC16A9, SLC22A5, SLC23A2, SLC26A2, SLC26A7, SLC29A1, SLC30A8, SLC35G1, SLC38A1, SLC38A2, SLC38A4, SLC39A14, SLC41A2, SLC43A1, SLC44A3, SLC44A5, SLC47A1, SLC47A2, SLC4A10, SLC4A4, SLC51A, SLC60A2, SLC7A14, SLC7A2, SLC9A2, SLC9A9, SLC9B2, SLCO1B1, SLCO3A1, SLIT2, SLIT3, SLMAP, SMOC1, SMPDL3B, SNCAIP, SND1, SNED1, SNTG2, SNX2, SNX32, SORBS1, SORCS2, SPATA1, SPINT2, SPON2, SPP2, SPPL2A, SPSB1, SPTLC3, STIM2, STK39, STOM, STON2, STRBP, STX7, STXBP2, STXBP6, SULF1, SULF2, SYBU, SYNDIG1, SYNJ2, SYT16, SYT9, TARBP1, TAS1R2, TBC1D2, TBC1D8, TBX15, TCEA3, TEC, TESK2, TET1, TEX2, TFCP2L1, TFDP1, TGFB2, TGFBR2, THRB, THSD4, TIAM2, TICRR, TIMP2, TIPE3, TJP1, TLE5, TLN2, TM9SF3, TMBIM1, TMCO4, TMEM132C, TMEM255A, TMEM260, TMEM51, TNFRSF11B, TNN, TNNT2, TOMM40L, TP53I11, TRH, TRIB2, TRPM7, TRPM8, TSC22D3, TSPAN11, TSPEAR, TTC27, TTC7A, TTLL12, TULP4, UBE3D, UGGT2, UGT3A1, ULK2, UNC13C, UNC5C, USH1C, USP53, VAT1L, VAV2, VCAN, VEGFA, WARS2, WBP1L, WDR86, WIPI1, WNK1, WNT16, WNT9A, WWP1, XKR6, XRCC4, XYLT1, ZBTB7C, ZMIZ1, ZNF385D, ZNF423, ZNF618, ZNF668, ZNF804B
